Paper: PMC12272951
Source: Rummagene, which extracts columns of genes from supplementary tables. Genes are given as human symbols even where the study used another organism, and not in the table's order.

Column: TMDN_A_2528571_SM8523.docx-0-Fragment_No
Genes (10): ATP5PF, F10, F11, F12, F2, F3, F5, F7, F8, F9
